Paper: PMC9236901
Source: Rummagene, which extracts columns of genes from supplementary tables. Genes are given as human symbols even where the study used another organism, and not in the table's order.

Column: 43018_2022_376_MOESM5_ESM.xlsx-Fig_3F-Unnamed_0
Genes (5): MICA, MICB, ULBP1, ULBP2, ULBP3

Column: 43018_2022_376_MOESM12_ESM.xlsx-ED_Fig_7-Unnamed_0
Genes (7): CCR7, CD69, CXCR6, ITGA1, ITGAE, S1PR1, SELL
